Paper: PMC12301693
Gene lists read by software from the paper's tables and supplementary files (Rummagene). Names were converted to human gene symbols, whatever the organism studied; row order is not kept.

Column: ALZ-21-e70505-s001.xlsx-ST4-Supplementary_Table_4_Annotation_of_36_plasma_protein_predictors_selected_through_machine_learning
Genes (33): ACHE, ANTXR2, APOD, APOF, APOM, C7, CANT1, CCL25, CD209, CHL1, CPLX2, DKK3, FGFBP3, FRZB, GAS1, GHR, GLTPD2, HSPA1A, KCNE5, KNG1, LRRN1, MIA, NPTXR, PLA2G7, PRCP, RET, RSPO1, SERPINA3, SLPI, SPC25, SPON1, STC1, VAT1

Column: ALZ-21-e70505-s001.xlsx-ST8-Supplementary_Table_8_Plasma_proteins_associated_with_AD_dementia_in_the_discovery_validation_and_replication_cohorts
Genes (105): ACHE, ACP5, ADIPOQ, ANGPTL1, ANOS1, ANTXR2, APOD, APOF, APOM, AZGP1, C7, CCL14, CCL23, CCL25, CD163, CDNF, CHAD, CHGB, CHL1, CHRDL1, CLEC11A, CNTFR, COL9A3, CPLX1, CPLX2, CST6, CXCL12, DCLK1, DEFA5, DKK3, DLK2, ESM1, FGFBP3, FGFR1, FRZB, GAS1, GHR, GLTPD2, GP1BA, HS6ST2, HSPA1A, IBSP, IFNE, IGF2R, IGFBP2, IL17RB, KCNE5, KLK14, KLKB1, KNG1, KRT1, LEP, LIPG, LRRN1, LTBP4, MANSC1, MATN3, MIA, MYL11, NCAM1, NEU1, NFASC, NPTN, NPTXR, PCDHAC2, PCDHGA10, PDGFRA, PDGFRL, PI3, PLA2G7, PLOD2, POSTN, PRCP, PRSS22, PTN, RET, ROR2, RP9, RSPO1, SCGB3A1, SELE, SERPINA3, SFRP1, SFRP5, SLITRK3, SLPI, SMOC1, SNRPF, SOD3, SPC25, SPINK5, SPON1, STC1, STX1A, SYT1, TAGLN, TFRC, TIMP4, TNC, TNFAIP6, TNNT2, VAT1, VIT, WFDC2, WFIKKN2

Column: ALZ-21-e70505-s001.xlsx-ST9-Supplementary_Table_9_Plasma_proteins_associated_with_CDR-SB_at_the_date_closest_to_blood_collection
Genes (1704): A2M, A4GALT, AAGAB, AAMDC, AARS1, AASDHPPT, ABCF3, ABHD10, ABHD4, ABHD5, ABL1, ABR, ACADM, ACADSB, ACADVL, ACAN, ACAP2, ACAT1, ACAT2, ACBD6, ACHE, ACLY, ACOT13, ACOT8, ACOX1, ACP1, ACP5, ACSF2, ACSS2, ACTN1, ACTN4, ACYP1, ACYP2, ADA2, ADAM10, ADAM12, ADAM15, ADAM17, ADAM23, ADAM30, ADAMTS5, ADAMTSL1, ADD2, ADGRL3, ADH1B, ADH5, ADH6, ADIPOQ, ADK, ADPRS, ADSL, ADSS2, AFAP1L1, AGAP2, AGAP3, AGFG1, AGFG2, AGO1, AGRP, AHCYL1, AHSA1, AIDA, AIFM1, AIP, AK1, AK2, AKR1B1, AKR7A2, AKT1, AKT1S1, AKT2, AKT3, ALAD, ALCAM, ALDH6A1, ALDOA, ALG2, ALKAL2, ALKBH3, ALOX15B, ALPG, AMMECR1L, AMPD2, AMT, AMY2A, AMY2B, ANGPTL1, ANGPTL3, ANKRD16, ANKRD2, ANKRD40, ANPEP, ANXA11, ANXA4, ANXA7, AOC3, AP1AR, AP1G2, AP1S2, AP2A2, AP2B1, APEX2, APOBEC3G, APOD, APOF, APOL2, APOM, APRT, ARAF, AREG, ARF4, ARF6, ARFGAP2, ARFIP1, ARHGAP24, ARHGAP25, ARHGAP45, ARHGAP5, ARHGAP6, ARHGDIB, ARHGEF1, ARID3A, ARID3C, ARL3, ARL6, ARL6IP1, ARL6IP5, ARL8A, ARMC3, ARNT, ARPC1B, ARPC2, ARRB1, ARSA, ASAH1, ASB9, ASCC2, ASIP, ASPSCR1, ATE1, ATG4C, ATG5, ATIC, ATP1B2, ATP2A3, ATP5F1B, ATP5IF1, ATP5PB, ATP5PF, ATP5PO, ATP6V1C1, ATP6V1C2, ATP6V1F, ATXN3, AVEN, B3GLCT, B4GALT1, BACC1, BAD, BAG1, BAG3, BAG6, BASP1, BATF3, BCAM, BCAP29, BCAT2, BCL2L1, BEX4, BGN, BIN2, BLOC1S1, BLVRA, BLVRB, BMPER, BOLA2, BOLA3, BPGM, BPNT1, BRAF, BRD2, BRICD5, BST1, BTC, BTK, BZW2, C11orf68, C15orf40, C1D, C1QL1, C1QTNF9, C1orf116, C1orf185, C20orf202, C2CD2L, C5, C5orf46, C7, CA11, CA13, CA9, CAB39, CAB39L, CACNB3, CACYBP, CADM1, CADM2, CALCB, CALD1, CAMK2B, CAMK2D, CAMK2N2, CAMLG, CAND1, CAP1, CAPG, CAPNS1, CAPZA1, CARS1, CASP3, CASP4, CASS4, CAST, CASTOR1, CAVIN1, CBL, CBLN1, CBLN2, CBR3, CCDC134, CCDC50, CCDC9, CCDC92, CCDC97, CCL15, CCL19, CCL23, CCN5, CCT5, CCT7, CCT8, CD14, CD1D, CD200, CD207, CD226, CD2AP, CD3G, CD48, CD5, CD6, CD69, CD70, CD8A, CDC37, CDC42, CDCP1, CDH11, CDH13, CDK16, CDK2, CDKL2, CDKN2D, CDKN3, CDY1, CEACAM7, CEACAM8, CEBPB, CELA1, CEP41, CERS5, CERT1, CES3, CETN2, CFAP298, CFAP36, CFB, CFHR1, CFI, CFL1, CHAD, CHD7, CHL1, CHMP1A, CHMP1B, CHMP2A, CHMP2B, CHMP3, CHMP4A, CHMP6, CHN1, CHP1, CHRDL1, CHST15, CHST6, CIAO1, CIRBP, CKAP2, CKAP4, CLEC11A, CLEC1B, CLIC1, CLIC4, CLINT1, CLSTN2, CLSTN3, CLU, CLYBL, CMIP, CMPK1, CNDP1, CNGA2, CNN2, CNOT1, CNOT9, CNP, CNPY4, CNRIP1, CNTFR, CNTN1, CNTNAP2, COL10A1, COL11A2, COL1A1, COLEC12, COLGALT1, COLGALT2, COMMD10, COMMD9, COPB2, COPS5, COPS8, COX19, COX5A, COX7A2L, COXFA4L3, CP, CPE, CPLX2, CPNE1, CRADD, CRAT, CRIP2, CRK, CRKL, CROT, CRP, CRYAA, CRYBB1, CRYL1, CS, CSK, CSNK1G1, CSNK1G2, CSRP1, CST6, CSTL1, CT45A3, CTBP1, CTDSP1, CTDSPL, CTF1, CTHRC1, CTNNA1, CTNNA2, CTNNBIP1, CTPS1, CTSA, CTSF, CTSH, CXCL12, CXCL13, CXCL9, CYB5R4, CYLD, CYTH3, DAB2, DAPK1, DAPK2, DAPK3, DAPP1, DARS1, DARS2, DBNL, DBT, DCTD, DCTN6, DDAH1, DDI2, DDR1, DDRGK1, DDX1, DDX19A, DDX19B, DDX6, DEAF1, DECR1, DECR2, DEF6, DEFA3, DEFA5, DEFB108B, DEFB116, DENND10, DENR, DERL1, DFFA, DHRS4, DIAPH1, DKK2, DKK3, DLG2, DLG4, DLGAP4, DLK2, DLX4, DMBT1, DMTN, DNAJA2, DNAJA4, DNAJB1, DNAJB2, DNAJB4, DNAJB6, DNAJB8, DNAJB9, DNAJC1, DNAJC10, DNAJC15, DNAJC16, DNAJC17, DNAJC30, DNAJC5B, DNASE1L2, DNM1, DNM2, DOC2B, DOK1, DOK2, DPCD, DPEP1, DPEP2, DPH7, DPP7, DPYSL3, DR1, DRG1, DSTN, DTD1, DTD2, DTYMK, DUSP28, DUSP3, DUSP4, DUT, DYNC1LI1, DYNC1LI2, DYNLL2, DYNLRB1, DYNLRB2, EBAG9, ECH1, ECHDC1, ECHS1, ECI2, EDDM3B, EDIL3, EEF1A1, EEF1B2, EEF1D, EEF1E1, EEF1G, EFCAB14, EFNA4, EFNA5, EGF, EGFLAM, EHD1, EHD3, EIF1, EIF1AD, EIF1AY, EIF1B, EIF2A, EIF2B1, EIF2S1, EIF2S2, EIF3B, EIF3G, EIF3J, EIF3M, EIF4A1, EIF4A2, EIF4B, EIF4E, EIF4E2, EIF4G1, EIF4G2, EIF4H, EIF5, EIF5A, EIF5A2, ELAC1, ELAPOR2, ELAVL1, ELK3, ELL2, ELMO2, EMC10, ENAH, ENO1, ENO2, ENSA, EOLA1, EPB41, EPB41L1, EPHA5, EPHA6, EPHA7, EPHB2, EPHB4, EPHB6, EPN1, EPS15L1, ERAP1, ERBB2, ERBB4, ERC1, ERP27, ERP29, ESM1, ESRP1, ETV2, ETV4, ETV5, EVA1C, EXOSC1, EXOSC8, EZR, F11R, FAF2, FAHD1, FAHD2A, FAM163B, FAM171B, FAM3A, FAS, FASLG, FASN, FBLN1, FBLN5, FBXO28, FCGR2B, FCRL5, FDCSP, FER, FERMT3, FEV, FGF16, FGF19, FGF22, FGF3, FGF7, FGFBP3, FGFR2, FH, FHIP2A, FHIT, FHOD1, FIBP, FIS1, FKBP14, FKBP1B, FKBP2, FKBP3, FKBP4, FKBP5, FLI1, FLII, FLNA, FLRT2, FLRT3, FMOD, FMR1, FN3K, FNTA, FOXM1, FREM2, FTL, FUBP3, FUT5, FXYD2, FYN, FZD5, FZD8, G3BP1, G3BP2, G6PD, GAA, GAB1, GABARAPL2, GAGE2D, GALK1, GALNS, GAP43, GAPDH, GARS1, GAS1, GAS2, GATM, GBP1, GCDH, GCH1, GCLM, GDF10, GDI2, GDNF, GFER, GFPT1, GGA1, GGA3, GH1, GH2, GHR, GHRL, GIMD1, GIPC1, GLDN, GLIPR1, GLO1, GLRX2, GLRX3, GLS, GLTPD2, GMDS, GMFG, GMPR, GMPR2, GMPS, GNAQ, GNMT, GNPNAT1, GNS, GOLM1, GOLM2, GOLPH3L, GOT2, GP1BB, GP5, GP6, GPC1, GPC3, GPHN, GPI, GPN1, GPNMB, GPT, GPX1, GRAP, GRAP2, GRB10, GRB2, GRID2, GRIPAP1, GRK2, GRPEL1, GSK3A, GSK3B, GSTK1, GUK1, GUSB, GZMM, H6PD, HADH, HAGH, HAMP, HARS1, HAVCR1, HBEGF, HBQ1, HCLS1, HDAC6, HDHD2, HDLBP, HEBP1, HEMK2, HEXIM1, HEXIM2, HGD, HGS, HIBCH, HINT2, HIRIP3, HMGB2, HMGCL, HMGCR, HMGCS1, HNRNPA1, HNRNPAB, HNRNPDL, HNRNPF, HNRNPK, HNRNPR, HOMER1, HOMER2, HOXA5, HRAS, HS3ST3A1, HS3ST3B1, HS6ST1, HS6ST2, HSD17B10, HSD17B11, HSD17B14, HSD17B4, HSD17B7, HSP90AA1, HSP90AB1, HSPA1A, HSPA2, HSPA5, HSPB1, HSPD1, HSPE1, HSPG2, IBSP, IDH1, IDH3G, IDI1, IFNA10, IFNAR1, IFNE, IFNG, IFNGR1, IFNGR2, IFNL1, IGBP1, IGDCC4, IGF1R, IGF2R, IGFBP1, IGFBP2, IGFBP5, IGFBP7, IKBKB, IKBKG, IL11RA, IL13RA1, IL15, IL17B, IL17RB, IL20, IL20RA, IL2RG, IL6ST, ILK, IMPACT, IMPDH2, ING1, INPP4A, INPP4B, INPP5A, INPP5B, INPP5D, INPP5F, INSL6, IP6K1, IP6K2, IRAG1, IRAK4, IRF3, IRF4, IRF6, ISOC1, IST1, ITGB1BP2, ITIH5, ITM2C, ITPA, ITPRIPL1, IVD, JAG1, JAK2, JAM3, JPT2, JUP, KARS1, KAT2A, KAT5, KAZALD1, KCNE5, KCNG4, KCNIP3, KCNMB3, KCTD10, KDM4C, KHDRBS2, KIAA0040, KIF23, KIFBP, KIR3DL3, KIRREL2, KLC1, KLC3, KLK10, KLK14, KLK3, KLK8, KLRF1, KLRK1, KPNA1, KPNA5, KPNA6, KPNB1, KRAS, KTI12, KYAT3, L3MBTL2, LACTB2, LAIR1, LAMC2, LANCL1, LANCL2, LAP3, LARGE1, LASP1, LCP1, LDB1, LDHA, LDHB, LDLRAP1, LECT2, LEFTY2, LEMD1, LEP, LGALS1, LGALS13, LGALS9, LGALSL, LGI3, LGMN, LIMD1, LIMD2, LIPG, LMAN2L, LNPK, LONP1, LRIT2, LRRC15, LRRC4C, LRRC59, LRRFIP2, LRRN1, LRRTM1, LRRTM3, LRSAM1, LSAMP, LSM1, LSM3, LTA4H, LTB4R, LTBP4, LYN, LYPD1, LYRM1, LZTFL1, MAGEA10, MAN1C1, MANEA, MANF, MAP1LC3B, MAP1LC3B2, MAP2K1, MAP2K3, MAP2K5, MAP4K5, MAPK1, MAPK10, MAPK14, MAPK3, MAPK6, MAPK9, MAPKAPK2, MAPKAPK3, MAPRE1, MAPRE2, MAPRE3, MARCKSL1, MARK3, MARS1, MASP1, MATN2, MATN3, MAX, MBD1, MBL2, MBNL1, MBNL2, MCEE, MCTS1, MDH1, MDH2, MDP1, ME2, MED10, MEIS2, MEMO1, MESD, MET, METAP1, METAP2, METRNL, MFGE8, MGMT, MIA, MICAL1, MICALL1, MICU2, MIEF1, MITD1, MITF, MKNK1, MLEC, MLX, MMAB, MMP12, MMP19, MMP3, MMP7, MOB1B, MOB3B, MPI, MPIG6B, MPL, MPO, MRPL1, MRPL10, MRPL12, MRPL55, MRRF, MSC, MSI2, MSMP, MTHFD1, MTHFD2, MTHFD2L, MTHFS, MTIF3, MTSS2, MUL1, MVB12B, MVD, MVP, MYCBP, MYL12A, MYL12B, MYL9, MYO6, N4BP2L2, NAA10, NAA50, NAA80, NACA, NADK, NAMPT, NANOG, NANS, NAP1L1, NAP1L4, NAPA, NARS1, NCAM1, NCAM2, NCK2, NCKIPSD, NCMAP, NCOA7, NDUFA2, NDUFAF2, NDUFB6, NDUFV2, NECAP2, NECTIN2, NEDD8, NEDD9, NEGR1, NEIL1, NEIL2, NEK7, NELL2, NEO1, NEU1, NFATC4, NFE2L2, NFKB1, NGRN, NHERF1, NIP7, NIT2, NLGN1, NLGN4Y, NMB, NME2, NME4, NME7, NMI, NMT1, NMT2, NONO, NOTCH1, NOTCH2, NOTCH3, NPLOC4, NPM2, NPTN, NRAS, NRGN, NRP2, NSF, NSFL1C, NT5C, NT5C2, NT5C3A, NT5E, NT5M, NTAQ1, NTN4, NTRK3, NUB1, NUBP1, NUBP2, NUDC, NUDCD2, NUDT11, NUDT15, NUDT16, NUDT16L1, NUDT2, NUDT21, NUDT3, NUDT9, NUMB, NUTF2, NVL, OLA1, OLFML3, OMD, OPHN1, OPRPN, OSBP, OSBPL1A, OSCAR, OTUD7B, OVCA2, OXCT1, OXSM, OXSR1, P4HA1, PA2G4, PABPC3, PABPC4, PACSIN1, PACSIN2, PAFAH1B2, PAFAH1B3, PAGR1, PAICS, PAK4, PAK6, PAPOLG, PAPSS1, PARK7, PARP11, PAWR, PCBP1, PCBP2, PCDH10, PCDH8, PCDHA4, PCDHB1, PCDHGA10, PCDHGA2, PCNP, PCTP, PDAP1, PDCD4, PDCD5, PDCD6IP, PDCL3, PDE11A, PDE1B, PDE5A, PDGFB, PDGFRA, PDGFRL, PDHA2, PDHB, PDHX, PDIA3, PDIA4, PDIA5, PDIA6, PDLIM1, PDLIM5, PDPK1, PDRG1, PDXP, PEBP1, PEX14, PFKM, PFN1, PGAM1, PGAM2, PGD, PGK1, PGLS, PGM5, PGRMC1, PGRMC2, PHPT1, PI3, PIH1D1, PIK3AP1, PIN1, PIN4, PIP4K2A, PIP4K2B, PIPOX, PITPNA, PITX3, PKM, PKN1, PKP2, PLA2G12A, PLA2G4A, PLA2G7, PLAU, PLCB1, PLCD1, PLCG2, PLD3, PLD5, PLEK, PLEKHA3, PLEKHF2, PLEKHO2, PLK1, PLOD2, PLPBP, PLXDC2, PLXNA1, PLXNA4, PLXNB2, PMM2, PMPCA, PMVK, PNKP, PNP, PNPT1, POFUT1, POGLUT1, POGLUT3, POLE2, POLR2E, POLR2F, POLR2K, POLR2M, POMC, POSTN, POU2AF1, PPA1, PPA2, PPCS, PPFIA1, PPIA, PPID, PPIE, PPIF, PPIH, PPIL1, PPM1B, PPM1F, PPM1M, PPME1, PPP1CC, PPP1R14A, PPP1R2, PPP1R9B, PPP2R1A, PPP2R5A, PPT1, PRC1, PRDM4, PRDX1, PRDX3, PRDX6, PREP, PRG2, PRKACA, PRKAR2B, PRKCA, PRKCB, PRKCI, PRKCQ, PRL, PRMT1, PRPSAP1, PRPSAP2, PRSS22, PRTFDC1, PRXL2A, PSG6, PSMA7, PSMB6, PSMC3, PSMD11, PSMD9, PSME2, PSME3, PSMG3, PSTPIP1, PTGES2, PTGR3, PTH2, PTK2B, PTK6, PTP4A2, PTP4A3, PTPA, PTPN11, PTPN6, PTRHD1, PUDP, PUF60, PURA, PURB, PYGB, PYGL, QDPR, QPCTL, QTRT2, RAB11A, RAB11B, RAB11FIP3, RAB13, RAB14, RAB1A, RAB1B, RAB21, RAB23, RAB24, RAB26, RAB2A, RAB31, RAB32, RAB3C, RAB3D, RAB4A, RAB4B, RAB5A, RAB5B, RAB5C, RAB6A, RAB6B, RAB7A, RAB8B, RABEP1, RABGAP1L, RABL3, RAC1, RAC2, RAC3, RACK1, RAD23A, RAD23B, RALA, RALB, RAN, RANBP1, RANGAP1, RAP1GDS1, RASA1, RBFOX1, RBFOX2, RBM17, RBM3, RBM4, RBMS1, RBPMS2, RDH12, RDH16, RDX, RER1, RET, REXO2, RFX5, RGS10, RGS18, RHOA, RHOB, RHOC, RHOQ, RHOT1, RHPN2, RILP, RILPL1, RILPL2, RIOX2, RMDN1, RNASE10, RNASE6, RNF215, RNF31, ROBO2, ROCK2, ROR1, ROR2, RP9, RPE, RPL26L1, RPL38, RPL5, RPN2, RPP25L, RPS12, RPS19, RPS25, RPS27A, RPS4X, RPS5, RPS6KA3, RPS6KA6, RPS6KB1, RRAD, RRAS, RRBP1, RRM2, RSPO1, RSPO4, RSRP1, RTCA, RTF1, RTN4IP1, RTP4, RUVBL1, RWDD1, RWDD4, S100A4, S100A5, S100A6, S100A7, SAMD4B, SAMSN1, SAR1A, SARS1, SARS2, SBDS, SCARA5, SCARB2, SCARF2, SCO2, SCP2, SCPEP1, SEC22A, SELP, SEMA4A, SEMA4B, SEMA4C, SEPHS1, SEPTIN1, SEPTIN5, SEPTIN6, SERPINA1, SERPINA3, SERPINA7, SERPINB9, SERPINE1, SERPINF2, SERPING1, SERPINH1, SETD3, SEZ6L2, SFTPB, SGTA, SH3BGRL, SH3BGRL2, SH3BGRL3, SH3GL2, SH3GL3, SH3GLB2, SHARPIN, SHC1, SHMT1, SHMT2, SIAE, SIAH1, SIRAL1, SIRT2, SKIL, SLAMF6, SLAMF9, SLC30A5, SLCO5A1, SLIT2, SLITRK2, SLITRK5, SLMAP, SMAD1, SMAD2, SMAD3, SMAD4, SMAD5, SMAP1, SMN1, SMOC1, SNAP23, SNCA, SNRPE, SNRPG, SNTA1, SNTB1, SNUPN, SNX1, SNX11, SNX12, SNX15, SNX16, SNX17, SNX27, SNX3, SNX4, SNX5, SNX8, SOD3, SORCS3, SPART, SPAST, SPC25, SPHK1, SPIN3, SPN, SPOCK1, SPON1, SPP1, SRA1, SRC, SRGAP2, SRI, SRPK1, SRRT, SSB, SSMEM1, SSPN, SSRP1, STAMBP, STARD5, STAT1, STAT3, STAT6, STC1, STIM1, STIP1, STK24, STK4, STMN2, STMN3, STUB1, STX2, STX4, STX7, STX8, STXBP6, SUGT1, SULF2, SULT1A1, SULT1A3, SULT1C4, SUMO3, SUMO4, SURF1, SYAP1, SYK, SYNCRIP, SYNE2, SYT1, SYT4, SYTL4, TAC4, TACC3, TACO1, TADA3, TAF15, TAGLN, TAGLN2, TANK, TARS1, TAT, TATDN1, TATDN3, TAX1BP3, TBC1D13, TBC1D20, TBC1D28, TBC1D5, TBCB, TBCC, TBCE, TBCEL, TBL2, TBPL1, TCAP, TCEA1, TCF4, TCN1, TCN2, TCP1, TEC, TENM4, TERF1, TFAM, TFB1M, TFCP2L1, TFF1, TFF3, TGFBR3, THBS2, THEM4, THG1L, TIA1, TIAL1, TIAM1, TIMM10, TIMM10B, TIMM8A, TIMP1, TIMP4, TINAGL1, TIPRL, TIRAP, TKT, TLDC2, TLN2, TMED9, TMEM132A, TMEM132C, TMEM185A, TMEM25, TMOD2, TMOD3, TNC, TNFAIP3, TNFAIP6, TNFAIP8, TNFRSF11B, TNFRSF13C, TNFRSF19, TNFSF13B, TNFSF15, TNFSF9, TNKS, TNNI3, TOLLIP, TOMM20, TOR1AIP1, TP53I3, TPD52L2, TPI1, TPM4, TPP2, TPT1, TRAPPC2, TREM2, TREML1, TREX2, TRH, TRIAP1, TRIM40, TRIP10, TRUB1, TSEN34, TSG101, TSSC4, TSTD1, TTC1, TTC27, TTC9, TTLL12, TTPAL, TWF1, TWF2, TXNDC12, TXNDC9, TXNL4B, TYK2, TYMP, TYW5, UBA1, UBA2, UBA6, UBA7, UBASH3B, UBB, UBC, UBE2D4, UBE2E1, UBE2E3, UBE2F, UBE2H, UBE2I, UBE2K, UBE2L3, UBE2N, UBE2Q1, UBE2Q2, UBE2S, UBE2V1, UBE2V2, UBE3A, UBL3, UBL4A, UBL5, UBL7, UBQLN2, UBQLN3, UBQLN4, UBXN2B, UBXN4, UCHL5, UCK1, UFC1, UFD1, UFM1, UGDH, UGT1A6, UGT2A1, UMOD, UNC119B, UNC13D, UNC45A, UNC5B, UROS, USO1, USP14, USP15, USP19, USP22, USP4, USP8, VAPA, VASP, VAV1, VAV3, VCP, VCPIP1, VEGFD, VIL1, VIP, VIT, VPS25, VPS26A, VPS29, VPS4A, VPS4B, VPS53, VSIR, VSTM1, VTA1, VTI1B, VWA1, VWA2, WAS, WDR48, WFDC2, WFDC3, WFIKKN2, WNK1, WNK3, WNT16, WSCD2, WWP1, XPNPEP1, XRCC1, XRCC4, XXYLT1, YARS1, YBX2, YWHAB, YWHAG, YWHAH, YWHAQ, YWHAZ, ZBTB33, ZC3H12A, ZCCHC17, ZDHHC4, ZFAND1, ZFYVE27, ZNF10, ZNF334, ZNF580, ZNF75D, ZNF843, ZWINT, ZYX

Column: ALZ-21-e70505-s001.xlsx-ST10-Supplementary_Table_10_Plasma_proteins_associated_with_MMSE_at_the_date_closest_to_blood_collection
Genes (231): ACAN, ACHE, ADAMTSL1, ADIPOQ, ADSL, AGO2, AGRP, AIF1L, AK1, ALAD, ALDH1A3, ANGPTL1, ANXA6, APOF, APP, ASB9, ASCC2, ATXN3, B2M, BMPER, BOLA2, BPGM, C1QL1, C7, CCL15, CCL23, CCL5, CD14, CD8A, CEL, CFB, CGB2, CHAD, CHGB, CHL1, CHRDL1, CKAP4, CLEC11A, CNGA2, CNTFR, COL10A1, COL28A1, COL6A3, CP, CPLX1, CPLX2, CST3, CTSA, CXCL2, DCLK1, DDI2, DEFA5, DKK3, DLK2, DLL3, DNAJA4, DNAJB4, DPCD, DSC2, EFNA1, EFNA4, EFNA5, EGF, EGFL6, EPB41, EPB41L1, EPHA2, EPHA5, EPHB6, ERAP1, ESM1, FADD, FGFBP3, FGFR1, FUT8, FZD2, FZD8, GAS1, GCLM, GDI1, GHR, GLDN, GLTPD2, GM2A, GPNMB, GPX1, GUSB, HAGH, HAVCR1, HBEGF, HEBP1, HNMT, HS6ST2, HSD17B14, IBSP, IFNE, IGDCC4, IGFBP1, IGFBP2, IL11RA, IL17RB, JTB, KCNE5, KCNIP3, KLK10, KLK14, KLK3, KLK7, KLK8, KLRK1, LANCL1, LANCL2, LMAN2, LOXL3, LTBP4, LYPD1, MANSC1, MATN2, METRNL, MFAP2, MMP7, MVD, MYL11, NANS, NBL1, NCAM1, NECTIN2, NEGR1, NELL2, NLGN1, NMB, NPTN, NPTXR, NRP2, NUDCD2, OMD, OMG, OXSR1, PAFAH1B3, PCDH10, PCDHB1, PCDHGA10, PDGFA, PDGFB, PDGFRA, PDHB, PDYN, PGM5, PI3, PLA2G7, PLOD2, PLXNA1, POMC, PPBP, PPIC, PRDX1, PRDX6, PRPS2, PRPSAP1, PRPSAP2, PRSS22, PSMC3, PTGDS, PTK7, PTN, PTP4A3, RBFOX2, REG1A, REG1B, RNASE10, RNASE4, RNASE6, ROPN1B, ROR2, RP9, RSPO1, RSPO4, RTCA, SCARA5, SCARF2, SELENOM, SEMA4B, SERPINA3, SERPINE1, SERPINE2, SERPINF2, SFRP1, SLITRK2, SLPI, SMOC1, SMOC2, SOD3, SORCS3, SPARC, SPOCK1, SPON1, SPP1, STC1, STK10, STX2, SYT1, SYT6, TAGLN, TATDN1, TBCEL, TFF3, THBS1, TIMP3, TIMP4, TINAGL1, TMED10, TMEM25, TNC, TNFRSF11B, TNFRSF1A, TNNT2, UBAC1, UGT2A1, UNC5B, UROS, USP14, USP15, UXS1, VIT, VPS29, VSTM1, VWA2, WFDC2, WFIKKN2, WNK3, XXYLT1

Column: ALZ-21-e70505-s001.xlsx-ST11-Supplementary_Table_11_Plasma_proteins_associated_with_p-tau181_levels_that_were_measured_in_plasma_from_the_same_blood_collection_date
Genes (576): ACAD8, ACAN, ACP5, ADAMTSL1, ADAMTSL2, ADIPOQ, ADM2, ADSS2, AIF1L, AIMP1, ALDH5A1, ALPI, ANGPT2, ANGPTL3, ANGPTL4, ANP32B, ANXA5, AOC1, APOA5, APOBEC2, APOE, APOH, ARHGAP30, ARHGEF10, ARL1, ASB9, ASIP, ASPN, ATAD1, ATP1B2, AUH, B2M, B3GAT3, B4GALT1, BAG2, BET1L, BGN, BIK, BPHL, BRMS1L, BRPF1, BTN3A2, BTN3A3, C12orf76, C1GALT1C1, C1QTNF1, C1QTNF4, C1QTNF5, C1orf198, C7, C8G, C9, CA3, CADM1, CADM2, CADM3, CADPS2, CALCR, CALY, CAMK1, CAPG, CAPN2, CAPS, CAPZB, CASQ1, CBR1, CBS, CCDC43, CCL16, CCL23, CCNH, CD14, CD177, CD209, CD300A, CD300C, CD300LG, CD37, CD46, CD93, CDC34, CDH11, CDH12, CDH13, CDH20, CDH3, CDH6, CDHR1, CDK15, CEACAM21, CEACAM3, CFH, CFL2, CHCHD7, CHEK2, CHFR, CHI3L1, CHRDL1, CHST4, CLEC11A, CLSTN2, CLSTN3, CNDP1, CNTFR, CNTNAP2, COL13A1, COL18A1, COL1A1, COL28A1, COL5A1, COL6A1, COL6A3, COL9A1, COLEC12, COMT, COPS8, CPA4, CPLX2, CPN2, CPNE7, CRABP2, CREB3L4, CRIP1, CSF1R, CSNK2B, CST2, CST3, CST5, CST6, CTSB, CXCL13, CYBC1, CYBRD1, CYTL1, DAG1, DAO, DCP1B, DCT, DCTPP1, DDR1, DEFA3, DEFB4A, DKK3, DLK1, DLK2, DLL4, DMC1, DNASE1L2, DNPEP, DOCK2, DPEP1, DPH5, DPT, DPY30, DPYSL4, DSC1, DSC2, DUSP16, DUSP29, DVL2, EBP, ECI1, EDN2, EFEMP1, EFNA4, EFNA5, EFNB2, EGFR, EGLN3, EIF4EBP3, EMID1, ENTPD5, ENTREP1, EPHA10, EPHA2, EPHA6, EPHB2, EPHB4, EPHB6, ERAP1, ERBB2, ERGIC1, ESAM, ESM1, EWSR1, EXOC7, F10, F11, F2, FADD, FAM20C, FAM3D, FAS, FAXDC2, FBLN1, FBLN5, FCER2, FCGR3B, FGB, FGFBP3, FGFR1, FGL2, FHL1, FJX1, FLRT2, FLT4, FMOD, FSCN1, FSD1, FSTL3, FTL, FUT8, FXN, FZD2, FZD7, GABARAP, GAGE2B, GALNS, GALNT16, GAS1, GAS6, GATAD1, GDF5, GEM, GFPT2, GFRA2, GFRAL, GHR, GLDN, GM2A, GNPTG, GPNMB, GRB14, GSC2, GSN, GSTM5, GZMA, HAT1, HAVCR1, HAVCR2, HDGF, HERC4, HGFAC, HLA-DRB3, HNRNPC, HPD, HPGD, HRAS, HSD17B7, HSPA1A, HSPA6, HSPB6, HSPG2, HTATIP2, ICAM2, IFI16, IFRD1, IGF1, IGFALS, IGFBP1, IGFBP2, IGFBP3, IGFBP4, IGFBP6, IGFBP7, IL11RA, IL15RA, IL16, IL22RA2, IL2RB, INSL3, INTS3, ITGAL, ITLN1, ITM2C, JAG1, JAM2, JOSD1, JPH3, JUND, KAZALD1, KCTD6, KDR, KHSRP, KIF22, KIRREL2, KLK10, KLK11, KLK13, KLK3, KLK8, KLRC1, KMO, KNG1, KRT1, KRT18, KXD1, LCAT, LCE3C, LDB1, LDLR, LEFTY2, LGSN, LILRA6, LIMK1, LIPK, LMAN2, LMNB2, LRP1, LRP10, LRP11, LRRC15, LRRC4B, LRRC4C, LST1, LTBP4, LUM, LY75, LYZ, MAN1B1, MAN1C1, MAP2K2, MAP3K3, MAT2A, MATN2, MAZ, MCAM, MEF2D, METRNL, MFAP2, MFAP4, MFGE8, MICB, MICU3, MIF, MMP10, MMP12, MMP2, MMP20, MMP3, MNAT1, MTAP, MXRA7, MXRA8, MYL11, MYOC, MYORG, MZT2A, NAB1, NBL1, NBR1, NDUFB10, NDUFB11, NEGR1, NELL2, NEO1, NKIRAS2, NLGN1, NLGN2, NMRK1, NMS, NOTCH2, NOTCH3, NPPB, NPW, NQO1, NR1H2, NRP1, NRXN3, NUDT10, NXPH2, OGN, OIT3, OLFM3, OLFML3, OMD, OOSP2, OTX1, PACSIN3, PATE1, PCDHGC3, PDCD1LG2, PDGFRA, PDGFRL, PDK1, PDLIM3, PDYN, PENK, PGF, PGM1, PGM5, PGRMC2, PHOSPHO1, PHYH, PI3, PIAS3, PITPNA, PLA2G1B, PLAU, PLEKHA1, PLG, PLXDC2, PLXNA1, PMEL, PML, PMP2, PNLIPRP1, PNMA2, POLE2, POMC, POSTN, POTEM, PPBP, PPIC, PPP1R10, PQBP1, PROC, PROK2, PRSS2, PRSS22, PRSS57, PSMB7, PSMD4, PTGDS, PTK2B, PTK7, PTN, PTPMT1, PTPN2, PTPN4, PTTG1, PUF60, PXDN, PYCR1, QPCTL, QSOX1, QTRT1, RAB39B, RAD18, RAG1, RAP1GDS1, RBFOX2, RDH10, RDH16, REG1B, RFNG, RFX5, RGMB, RGS18, RIPK2, RNASE1, RNASET2, RNF128, RNF146, RNGTT, ROBO1, ROBO2, ROPN1B, ROR1, ROR2, RP9, RPP25, RPP40, RSPO4, RTRAF, SATB1, SAXO6, SCAMP5, SCARA5, SCARF2, SDHB, SELENOM, SEMA4G, SEPTIN3, SERPINA10, SERPINA3, SERPINB8, SERPINC1, SERPINF1, SERPINF2, SET, SFN, SFRP1, SFRP4, SH3GLB1, SHBG, SIAH1, SIGLEC12, SKP2, SLAMF6, SLC14A1, SLC26A11, SLC26A7, SLIT2, SLITRK1, SLITRK4, SLITRK5, SMOC1, SMOC2, SNAP23, SOD3, SPCS1, SPINK5, SPON1, SPOP, SRSF6, ST6GALNAC3, STK10, STMN2, STOML1, SULT1C4, SUMO2, SVEP1, SYN3, TADA1, TAF12, TAGLN, TAGLN3, TALDO1, TARDBP, TBC1D24, TBX3, TCEAL2, TCL1B, TENM3, TFF3, TG, TGIF2, THAP2, THAP4, THBS2, THBS3, THBS4, THY1, TIMP1, TINAGL1, TINF2, TK2, TMED10, TMED9, TMEM132C, TMEM225B, TMOD4, TMPO, TNC, TNFRSF19, TNFRSF1A, TNFRSF1B, TNFRSF21, TNFRSF4, TNFSF15, TNFSF4, TNNT2, TPRKB, TREM2, TRIAP1, TRIM72, TRPT1, TTC17, TTC32, TTN, TWSG1, UNC5B, UNC5C, UNC93B1, VASN, VCAM1, VIT, VWA1, WAS, WFDC2, WWC1, XDH, XXYLT1, ZFAND2B, ZNF174

Column: ALZ-21-e70505-s001.xlsx-ST12-Unnamed_13
Genes (23): APOD, APOF, C7, CANT1, CCL25, CD209, CPLX2, DKK3, FGFBP3, FRZB, GAS1, GHR, GLTPD2, KCNE5, LRRN1, MIA, PLA2G7, PRCP, RET, RSPO1, SLPI, SPC25, TAGLN

Column: ALZ-21-e70505-s001.xlsx-ST12-Unnamed_16
Genes (56): ACTMAP, BACE1, CCL25, CD209, CD40, CDHR2, CLEC4M, CRBN, CYP2A6, CYP39A1, DKK3, DNTTIP1, EPPIN-WFDC6, FBN3, FBXO4, FRZB, GNL2, GRIK3, HMGCS1, HNF4A, IDE, IL5RA, MATN4, MIA, MUC16, NCKAP1, NDUFA7, PCP2, PGS1, PLA2G7, PNPLA6, PRAM1, PRCP, PRR36, RAB30, RNF44, SAXO5, SHMT2, SLC12A5, SLC25A27, SNRPA, STK4, STXBP2, TAGLN, TDRD6, TFRC, TGFBR3L, TNKS2, TNRC6C, TOMM34, TRIP10, TRNT1, USP47, VMO1, ZDHHC19, ZNF33B

Column: ALZ-21-e70505-s001.xlsx-ST16-Supplementary_Table_16_Enrichment_of_plasma_proteins_in_extended_brain_cell_type_list
Genes (50): ABCD3, ADD1, ALPL, ANKRD29, ARL15, B2M, BMP6, CCDC85A, CD58, CDK17, CP, CTTNBP2NL, EFNB2, EXOC6, FES, FLNB, GBE1, GFOD1, GIMAP8, HOMER2, ITGA1, KCTD10, KCTD12, KDR, LAMA3, MAGI3, MECOM, MYO5C, NEK7, PDLIM5, PIK3C2B, PIK3R3, PLAT, PLCB4, PLCG2, PLPP1, RASGRF2, RFTN1, ROR1, S100A11, SEMA3G, SMAD6, SRGN, ST6GALNAC3, SULT1B1, SV2C, SWAP70, SYNPO, THSD7A, WNT2B

Column: ALZ-21-e70505-s001.xlsx-ST16-Unnamed_1
Genes (50): ABCG2, ADGRL4, AFDN, ANGPT2, ANKS1A, AP3S1, APOLD1, ATP10A, ATP7B, BCL2L1, BSG, C2CD4C, CAVIN2, CCM2L, CGNL1, CLIC5, COBLL1, EPSTI1, FLT1, HLA-E, HMCN1, ID1, INSR, ITGA6, JCAD, LRP8, MAP4K2, MGAT1, NES, NHERF2, PDXK, PRICKLE2, PTPRB, REEP3, ROBO4, SLC2A1, SLC38A3, SLC39A10, SLC7A1, SLC7A5, SMARCA2, SOX18, SPOCK2, SYT15, TAMALIN, TFRC, TIE1, WDR13, XAF1, ZNF366

Column: ALZ-21-e70505-s001.xlsx-ST16-Unnamed_2
Genes (50): ABCB1, ABCC4, ACTN1, ADGRL2, AGFG1, ASRGL1, BMPR2, CADPS2, CFH, CLDN5, EGFL7, ELOVL7, ENG, EPB41L4A, ESYT2, FLI1, GALNT18, GNB4, IGFBP3, KCTD8, LRRC32, MAGI1, MATN3, MCF2L, MCTP1, MYOF, NCOA1, NOSTRIN, OSBPL10, OSMR, PAPSS2, PDE4D, PDLIM1, PECAM1, PLA2G4A, RALGAPA1, RALGAPA2, RAMP3, RBMS2, SCARB1, SHE, SHROOM2, SLC1A1, SLCO4A1, SORBS2, SPNS2, STAU2, TBC1D4, TPST2, VWF

Column: ALZ-21-e70505-s001.xlsx-ST16-Unnamed_3
Genes (50): AEBP1, ALG1, ANKRD24, AP4M1, BRD9, CAPS, CIB1, COQ7, CTTN, CWF19L2, CYP4F12, DAP3, DNAJC21, DPP10, DPP3, EIF2B4, EXOSC6, FDXR, GFAP, GMPR, HMG20B, HSPB1, KIN, LAMTOR3, LTBP3, MASP1, MED12, MYO19, NELFB, NNT, NTMT1, P4HA2, PAXIP1, PLCD3, PPIL3, QNG1, RABGEF1, RBCK1, RIPK2, RMDN1, RPS21, SELENON, SLBP, SPG21, TIMM29, TMEM185B, TOB2, TRAF2, WRN, YKT6

Column: ALZ-21-e70505-s001.xlsx-ST16-Unnamed_4
Genes (50): ABCC9, AGRN, ARHGAP42, ARHGAP6, ATP1A2, ATP1B3, COL4A3, CPM, CYTH3, DACH1, DLC1, EBF1, ENPEP, EPS8, FRMD3, GGT1, GJA4, GRK5, GRM3, GUCY1B1, ITGA11, ITIH5, KALRN, LIN7A, LZTS1, MYO1B, P2RY14, PAG1, PCBP3, PDGFRB, PHLDB3, PLXDC1, PRELP, PTEN, PTH1R, PTPRK, SGIP1, SLC12A7, SLC19A1, SLC30A10, SLC6A1, SLC6A12, SLC6A13, SLC6A17, SNRK, SNTB1, SORBS3, TESC, TIPE1, TRPC3

Column: ALZ-21-e70505-s001.xlsx-ST16-Unnamed_5
Genes (51): ACTA2, ADAMTS4, ADCY3, ADCY9, ADIRF, ANO1, BCAM, C11orf96, C2CD2, CACNA1C, CASQ2, COL14A1, COL18A1, COL4A1, COL4A2, CRISPLD2, DYM, FBLIM1, FHL5, FLNA, GPX3, JAG1, JPH2, LMOD1, LPP, LTBP1, MCAM, MFGE8, MYH11, MYL9, NHS, OPA3, PDE3A, PDGFA, PDK4, PPM1L, PTP4A3, RBPMS, RCAN2, RGS6, SLC22A3, SLIT3, SRL, SUSD2, TAGLN, TBC1D1, TBX2, TGFB1I1, TIMP3, TPM2, ZFHX3

Column: ALZ-21-e70505-s001.xlsx-ST16-Unnamed_6
Genes (49): ABI3BP, ADAMTSL3, AKAP9, ARHGEF28, BMP5, CACNA2D3, CYP4X1, DSP, ERO1A, FAM20A, FAM91A1, FOXP1, GMDS, GPC6, IGFBP5, JAM3, KCNMA1, LEPR, MAST4, MRC2, NDRG1, NECAB1, NHSL2, NPNT, PHLDB2, PKP2, PLCD4, PPP1CB, PRKAG2, PRKCI, PTPN13, RPL10, SCARA5, SEMA3C, SFRP2, SH3PXD2A, SIPA1L1, SLC26A2, SLC4A4, SLC7A2, SLC9B2, SLIT2, SPTLC3, SULF1, THSD4, TMOD1, TSC22D3, TSPAN18, UAP1

Column: ALZ-21-e70505-s001.xlsx-ST16-Unnamed_7
Genes (50): ABCA6, ABCA8, ABCA9, ABL1, AKR1C2, ALDH1A2, AMOTL1, ANTXR2, APOD, C1R, C7, CENPP, COL12A1, COL15A1, COL6A3, DCN, FBLN1, FBLN2, FHL2, FLRT2, FNDC3B, FOXO3, FRMD6, FSTL1, HSD11B1, IGFBP2, ITIH2, KCNK2, LAMA2, LAMA4, LAMB1, LAMC1, LHFPL6, MMP2, NTRK3, PIAS1, PTGIS, RBMS3, RND3, ROR2, SRPX2, STEAP4, SVIL, TANK, THBS1, TNXB, UCK2, USP53, VIT, WNT5B

Column: ALZ-21-e70505-s001.xlsx-ST16-Unnamed_8
Genes (50): ACSL1, ALOX5, APBB1IP, ARHGAP24, BMP2K, BTK, C1QA, C1QB, C1QC, C3, CD74, CPVL, CTSB, CYFIP1, DENND3, DOCK4, DOCK8, EPB41L2, FCGBP, FCGR1A, FYB1, HCK, HPGDS, IL17RA, IRF8, ITPR2, LHFPL2, LPCAT2, LYN, MRC1, MSR1, P2RY12, PALD1, PLXDC2, RGS10, RHBDF2, RPS6KA1, SCIN, SH3RF3, SKAP2, SLC2A5, SORL1, SRGAP2, ST6GAL1, STAB1, SYK, TBXAS1, TLR2, TLR5, VSIG4

Column: ALZ-21-e70505-s001.xlsx-ST16-Unnamed_9
Genes (50): ACSBG1, AHCYL1, AIFM3, ANK2, APC, ASPNAT, ATP1B2, CABLES1, CADM1, CARMIL1, CPE, CTNNA2, CTNND2, FAM171A1, FAM171B, FGL1, GABRA2, GABRB1, GLUD1, GPAM, GPC5, GPM6A, HGF, IRAG1, KIF21A, LGI4, LMO3, LSAMP, MACF1, MAPK4, NCAN, NFIA, NTRK2, PHKG1, PITPNC1, PLXNB1, PREX2, PSD3, RHOBTB3, SASH1, SFXN5, SLC1A2, SLC1A3, SLC27A1, SLC6A11, SORCS2, SPIRE1, TNIK, TPD52L1, TRPS1

Column: ALZ-21-e70505-s001.xlsx-ST16-Unnamed_10
Genes (50): ANK1, ATP8A2, CACNA1B, CACNA1E, CADPS, CBLN2, CELF4, CHD5, CNR1, CNTN4, CNTNAP2, DLGAP2, DLGAP3, ELAVL2, EPHA5, GABBR2, GABRA1, GABRA4, GABRG2, GAD2, GALNT17, GRIA1, GRIN1, GRIN2A, GRIN2B, HCN1, HSPA12A, KCNC2, KCNT1, NRXN3, OLFM3, OXR1, PCLO, PHACTR1, PLCB1, PLCXD3, PNMA2, PPM1E, RBFOX3, ROBO2, RYR2, SLC4A10, SNCB, SRRM4, SYN2, SYN3, SYNPR, SYT1, VSTM2A, ZNF385D

Column: ALZ-21-e70505-s001.xlsx-ST16-Unnamed_11
Genes (50): ABCA2, AK5, CLMN, CNDP1, CNP, CNTNAP4, CTNNA3, DNAJC6, DOCK10, DOCK5, DPYSL5, EDIL3, ELMO1, ENPP2, ERMN, FOLH1, FRMD5, FRYL, IL1RAPL1, LDB3, MAN2A1, MBP, MOBP, MOG, MYO1D, OPALIN, PALM2AKAP2, PDE1C, PLCL1, PLP1, PRUNE2, PTPRD, PXK, QDPR, RAPGEF5, SH3GL3, SHTN1, SLC24A2, SLC44A1, SLCO1A2, SPOCK1, SPOCK3, SRCIN1, SYNJ2, TF, TMEFF2, TMEM165, TUBB4A, UGT8, VRK2

Column: ALZ-21-e70505-s001.xlsx-ST16-Unnamed_12
Genes (50): ADGRL3, ARPP21, CASK, CCDC50, CHL1, CNTN3, CTTNBP2, DGKG, DMD, DPP6, EPN2, FGF12, GRIA2, GRID2, GRM7, ITGA8, KAT2B, KCND2, KCNIP4, KHDRBS3, KIF13A, LRP1B, LRRC7, LRRTM4, MARCKS, MTSS1, NAV1, NLGN4X, NOS1, NOVA1, NRCAM, NXPH1, OPCML, OPHN1, PCDH7, PDZD2, PEAK1, PPP1R9A, PRKG2, PTPRT, PTPRZ1, SCD5, SEZ6L, SHC3, SMOC1, TANC2, TMEM132C, TNR, USP24, VCAN

Column: ALZ-21-e70505-s001.xlsx-ST16-Unnamed_13
Genes (50): ACAP1, ANKRD44, APOBEC3G, ARHGAP9, ARHGEF1, ARID5B, ATP11B, CASP8, CDC42SE2, CMC1, CNOT6L, CRYBG1, CST7, CYBA, DIAPH1, EMB, EML4, EPB41, ETS1, FYN, GMFG, GNG2, ICAM3, IQGAP2, ITGA4, ITGAL, JAK1, KLHDC4, LCP1, LPCAT1, LSP1, MBNL1, MECP2, NFATC3, NUP210, PPP2R5C, PRKCB, PTPRC, RABGAP1L, RASA2, RASA3, RCHY1, RIPOR2, SACM1L, SMCHD1, STK10, STK38, STK4, SUCLG2, TENT4B
